Gene lists read by software from the paper's tables and supplementary files (Rummagene). Names were converted to human gene symbols, whatever the organism studied; row order is not kept.

Genes (43): ADAMTS2, ADGRD1, ANKRD34C, B4GALT6, CALCB, CCDC39, CCL5, CTSL, CXCL8, DPPA4, EGR3, GJB6, ID1, IFI27, IFI6, ISG15, KRT75, LGALS9, MELTF, MMP13, MMP9, MX1, MX2, NMU, OAS2, OVOL1, OXTR, PADI2, PLCE1, PMP22, PPARGC1A, RGL1, RSAD2, SCG2, SGCE, SLC4A4, SORBS2, SPARC, TAGLN, TYRP1, UVRAG, VRTN, XAF1
Column: pone.0234939.s002.docx-0-Name
Caption: differentially expressed genes. The list of the most differentially expressed genes is shown in **S1 Table**  Most differentially expressed genes between MAC-T and MAC-T BLV.(DOCX)  Click here for additional data file

Paper: PMC7313955
